Paper: PMC8774589
Source: Rummagene, which extracts columns of genes from supplementary tables. Genes are given as human symbols even where the study used another organism, and not in the table's order.

Column: gels-08-00033.nxml--Formulation_Code
Caption: found to be in the range of 5.91 ± 0.09 to 6.72 ± 0.16 (**Table 2**)  Physicochemical parameters of clove/cinnamon extracts-loaded emulgel formulationsF1F2F3F4F5F6F7F8F9
Genes (7): F9, F5, F2, ATP5PF, F8, F3, F7
